Gene lists read by software from the paper's tables and supplementary files (Rummagene). Names were converted to human gene symbols, whatever the organism studied; row order is not kept.

Genes (76): RGS7, SNTA1, SAFB, HSPB1, PPIB, AHSA1, KIF2A, ANK2, CNPY2, CAP1, VTA1, HNRNPF, HNRNPR, TNPO1, ARL3, PSD3, HNRNPU, TWF2, RAB31, AHCY, XRCC6, WDR1, DBNL, VPS4A, REEP2, BLMH, KLC1, SNAP91, SRP14, RHOT1, CSRP1, RBMX, SFPQ, CRYM, FMN2, BLVRB, KIF5C, PIN1, PHGDH, PTPRS, PPP1CA, PSIP1, GNA11, CRIP2, PLPP3, TMOD1, ARL8B, HNRNPC, STUM, TBCB, DLG4, FAHD1, CKAP5, CSNK2B, RTCB, VPS35, TOMM34, EIF3K, PDXK, EHD3, PTK2B, HCK, FBXO2, GNA13, KPNB1, VPS29, SAR1A, EEF1A1, CPNE6, HNRNPD, CAPG, GGCT, RELCH, PURA, COMT, PCBP1
Column: jpd-11-jpd202465-s004.xlsx-SIGNIFICANT_IDENTIFIED_PROTEINS-Protein
Caption: groups according to PCA (Fig. 6A) and in a heat map (Fig. 6B and **Supplementary Data 2**)  Supplementary Data 2Significant identified proteins  Click here for additional data file

Genes (143): USP5, CRIP2, DARS1, CKM, AARS1, PFKL, GSS, PSMC3, CTNNA2, GET3, CPNE6, CTNND2, FBXO2, GDAP1L1, SUCLA2, CMPK1, OGDH, DSTN, GNA11, DBNL, SAR1A, PTPRS, TWF2, ARL3, OCIAD1, DYNC1H1, CRYM, RGS7, VPS4A, PAFAH1B3, TNPO1, HNRNPC, PTP4A1, SUCLG1, SNAP91, AK1, EIF4E, SFPQ, KPNB1, MAP2K4, PSIP1, TUBB, SAFB, CTNNB1, SUGT1, RNH1, RBMX, KLC1, PTK2B, PSD3, TXNDC17, RELCH, TUBB3, CAPG, ARHGAP1, GGCT, VTA1, PDXK, FAHD1, HCK, CSNK2A1, NUCLEOLIN, KRT1, PURA, PPP1CA, VPS35, GLS, AHCYL2, TUBA4A, CAP1, RAB31, LRRC47, ATP6V0D1, SRP14, TMOD1, DYNLL1, WDR1, ANK2, PPIB, AHCY, AKR1C3, PLPP3, GNB2, VPS29, RHOT1, KIF2A, HNRNPF, KIF5C, CSNK2B, DLG4, SNTA1, COMT, CKB, PRKACB, PIN1, CASKIN1, TBCB, CANX, EEF1A1, CAMK2G, CADPS, BLVRB, DNM1, EHD3, GNA13, XRCC6, CAPZA1, MAP2K1, CSRP1, REEP2, CASK, CYRIA, EIF3K, RTCB, PCBP1, HSPB1, DDT, PHYHIP, RPS3, NUDT16, STUM, AHSA1, CKAP5, PHGDH, TUBB4B, ATL1, FMN2, TMEM163, HNRNPDL, KRT2, PTGES3, BLMH, TOMM34, HNRNPA2B1, KRT10, DDX39B, HNRNPU, CNPY2, TUBA8, HNRNPD, ARL8B, HNRNPR, MAPK10
Column: jpd-11-jpd202465-s004.xlsx-SIGNIFICANT_IDENTIFIED_PROTEINS-Gene
Caption: groups according to PCA (Fig. 6A) and in a heat map (Fig. 6B and **Supplementary Data 2**)  Supplementary Data 2Significant identified proteins  Click here for additional data file

Genes (42): TOMM34, RAB31, EHD3, PIN1, HCK, HNRNPC, PHGDH, REEP2, SNTA1, SAR1A, VPS29, TNPO1, SFPQ, XRCC6, PDXK, FMN2, AHSA1, DBNL, DLG4, STUM, PSIP1, WDR1, PTK2B, GNA11, PTPRS, HNRNPF, EEF1A1, HNRNPU, RTCB, PSD3, RHOT1, CSRP1, RGS7, HNRNPR, CPNE6, PLPP3, GNA13, VPS4A, HSPB1, EIF3K, TBCB, RBMX
Column: jpd-11-jpd202465-s005.xlsx-DIFFERENTIAL_EXPRESSED_PROTEINS-Protein
Caption: were also used to ensure confidence in the selection of 83 differentially expressed proteins (**Supplementary Data 3**)  Supplementary Data 3Differential expressed proteins  Click here for additional data file

Genes (83): AHSA1, AARS1, MAP2K1, KRT10, RGS7, CASK, PTK2B, PRKACB, SAR1A, TNPO1, EEF1A1, CKM, KRT1, GDAP1L1, DBNL, PHYHIP, PDXK, VPS29, PTPRS, TUBA4A, DDX39B, PSIP1, RPS3, PTGES3, PIN1, WDR1, SUCLA2, PSMC3, DNM1, ARHGAP1, HCK, TOMM34, CAMK2G, SNTA1, RHOT1, HNRNPF, AK1, PFKL, HNRNPC, CASKIN1, STUM, MAPK10, CKB, HNRNPA2B1, XRCC6, PHGDH, RAB31, TBCB, HNRNPR, REEP2, EIF3K, CTNND2, PLPP3, SUCLG1, MAP2K4, HNRNPU, DYNC1H1, GNA13, HNRNPDL, TUBA8, KRT2, TUBB, FMN2, CPNE6, ATP6V0D1, RTCB, HSPB1, RBMX, VPS4A, GNA11, SFPQ, LRRC47, GLS, PSD3, CSRP1, USP5, PAFAH1B3, DLG4, NUCLEOLIN, CMPK1, TMEM163, EHD3, CYRIA
Column: jpd-11-jpd202465-s005.xlsx-DIFFERENTIAL_EXPRESSED_PROTEINS-Gene

Genes (855): FDPS, NCDN, RTCB, SRSF1, TPD52L2, CAB39, RALA, GGCT, RUFY3, STRAP, ALDH2, GPC1, PGAM2, USP9X, CSPG5, CALM3, SYNPR, RAB5C, STMN1, ACBD7, SYK, GRIA2, MOG, MGLL, UQCC2, NPTXR, RAB6D, STUM, ALDOC, SGTB, APMAP, COPS7A, TLN1, RPN2, NEGR1, UBA3, PDYN, DUS3L, RHOA, AP1G1, KDSR, MOB1A, PDXK, RAN, TPPP, FAS, PCBP2, PCP4, RAB2A, FBXO2, SUOX, LASP1, ASAH1, OPCML, SNAP91, RMDN3, AP2S1, PCSK1, PRDX2, PHB1, DPP3, MAP4, CALB1, IRGQ, PCLO, PDCD6, LDHA, SKP1, CRIP2, FABP5, SNRPD3, PCCA, SCN2A, SFXN3, BCAM, SRP14, SERPINA3, DLD, ANK2, RIDA, ATP5PD, ATXN10, DHX57, AGAP3, CADM3, RAB31, DLG3, UFM1, TRAP1, CAPZB, PTPA, MYLK, MIEN1, BIN1, NUCKS1, PAK1, ALCAM, HPRT1, BAG6, MTCH2, PCBP1, FSCN1, VSX2, PTGES2, KTN1, DBNL, NENF, ANXA5, RBMX, MYDGF, FXYD6, RTN1, HDHD3, KIF5C, TF, SDHB, ILF2, PFDN5, CADM2, PIP, NIT1, NFU1, GSTM3, PYGB, AHSA1, GSTM2, CPLX2, RAC1, CISD2, SCOC, PRPS1, UQCR10, CYB5B, GNAI2, KLC1, ADD1, ANXA6, CUL4B, CDS2, APEX1, ETFB, ADIRF, API5, RAB18, ARRB1, AIP, DCTN4, CD9, MYO5A, FXYD7, PGM1, HEBP2, CAP2, STX12, CBR1, PGM2, ERH, KHSRP, NME2, ABI2, GPD2, NPM1, MTPN, OSBP, VAMP2, SPAG1, ADH5, CD81, HBG2, PLIN3, NCALD, PADI2, ACLY, HEBP1, RAB21, CHGB, PRDX1, NCKAP1, PABPC1, PGS1, CRKL, SV2B, UBE2K, PACS1, TXNL1, CD44, NRCAM, CDC42EP4, RAP1GDS1, HINT3, BDH2, GSK3B, DCTN3, MAP6, ARF3, TPP1, ACTN2, MAP1S, HSDL2, CUL5, ILF3, FKBP2, TWF2, HNRNPC, TPM4, HYI, SYT1, UQCRB, UCHL1, DPY30, PFDN4, TKT, COA6, ERVMER34-1, ERP29, ACAT1, PSMD3, UBE2M, SLC30A1, STAM, H2AZ2, PEPD, GATM, MXRA7, NAGK, EEF1A1, AP2A1, DNM1L, BCAS1, COX6C, JAM3, BSN, AP2B1, EIF3J, EIF3C, TPP2, RCN1, VDAC3, PPIA, SPTBN1, FLOT1, PTPRS, DMXL2, AGK, AKAP5, APOD, MPI, WASL, GNAS, DNPEP, ORM1, EIF3K, ADD2, UBE2N, PYGM, CSNK2B, OTUB1, HINT2, SAR1A, ARPC2, DCTN2, ITSN1, BDH1, CUTA, SCP2, SORBS3, LAMP1, PURA, SYN3, PAK2, PA2G4, CPLX1, TPT1, SYN2, NCOA7, PLCB1, UQCRQ, ISOC1, RFTN2, RAB1B, OMG, OPA1, EEF1D, CYCS, SIRPA, NT5C, CTBP1, EIF3L, PNKD, SMR3B, SAA1, SFPQ, PIN1, EFHD2, PRDX4, NCAM2, CLIP1, GNAO1, VAT1L, FXN, NUDT5, PHB2, QDPR, NTM, SLC26A3, NQO1, PGAM1, WBP2, PPM1A, APOE, HSD17B10, NCAN, ENSA, NPC2, CETN2, MAPT, GSX1, PLD3, ENPP6, IGSF8, CD82, OLA1, UBXN1, HADHA, PTGDS, STX1B, HNRNPU, BLMH, PPP5C, ACSS3, TMX4, PLLP, LRP1, ACAA1, CSRP1, PIR, HNMT, SELENOM, GPM6B, PFDN6, RALB, ACSL6, LDHB, RAB5B, SLC1A4, G6PD, DCXR, EPN2, GDPD1, NUCB1, MVP, SBDS, PHGDH, RAB6B, PSME1, TOMM20, L1CAM, PRMT1, SND1, FHL1, EPHA4, ETFA, ANXA1, DIP2B, GNAZ, GRIN1, BSDC1, GLIPR2, RCN2, MTAP, NFASC, NEFH, BPNT1, CAPG, DPP10, CPNE6, DLG4, NCS1, KIF2A, COPS8, ACOT9, PALM2AKAP2, COMT, PPIB, NPTX1, PDIA4, EPDR1, CNTN2, PPM1E, TRIM2, SYNJ1, PDCD5, MATR3, PCDH7, MTURN, VDAC1, TUFM, CCDC6, MT-ATP6, ACYP1, WDR47, PARVA, ACTN1, DLG1, IVD, PGP, PRG4, RAP2B, SET, GPM6A, BAG3, TPD52, CD59, CADM1, FKBP3, CENPU, JAM2, HACD3, APOO, SFXN5, CNTN1, UQCRH, SCG3, RAB3C, VPS35, APOA1, SGIP1, ACAD8, RO60, AIFM1, AP3D1, CYP21A2, IDH3A, SERPINA1, OGA, HAGH, CNN3, SDHA, GRHPR, GDAP1, DCLK1, AQP1, WDR1, VCAN, TIMM13, LSM3, CRYM, PAK3, GLOD4, EDF1, SCRN2, EEF2, SGTA, CRYL1, PRKRA, TFAM, NEDD8, TMOD1, ATP5PO, COX5A, NLGN2, RAB8B, HDHD2, KIFAP3, LSAMP, AHCY, LMNB2, VTA1, CADM4, TYRP1, BSCL2, NUDC, RAB23, HSPB1, P4HB, SYPL1, IPO5, ARL6IP5, PCCB, ATG7, WASF1, GMPR, GNA13, CALB2, TPM3, ARL3, DDX6, ACYP2, PARK7, RAB2B, BCAP31, ELOB, UQCRC2, U2AF2, LETM1, CSN2, CDV3, CLSTN1, MGST3, PALM, ACY1, MANF, PSMF1, DCPH1, RAB5A, MCCC2, COTL1, EFHD1, GCSH, UBE2O, ALDH5A1, SYN1, TOMM22, EEA1, DLG2, FGF12, SLC44A1, RAB7A, GANAB, FIS1, NEBL, NIT2, RAP1B, GNA11, BLVRB, CLIP2, CNDP1, HTRA2, SAFB, AP2M1, PTK2B, GPR37, MTCH1, TPRG1L, IAH1, FMNL2, IGSF1, YKT6, NSF, GSTK1, REEP2, TOM1, DHRS7, MIF, ACTN4, SV2A, MICOS13, AGFG1, FLNA, DHX9, REEP5, TAF15, CCN6, ASPA, S100B, ZG16B, FMN2, CLIC1, GSTT2, GRIA1, NUDT21, TPPP3, RHOG, XRCC6, NEO1, FHIT, CALU, CISD1, RPN1, PPP1CA, LYRM4, VBP1, EPN1, CAMKV, MAP2, ABCD2, ATP6AP2, CNDP2, DECR1, AAK1, WDR77, HINT1, HPCA, CLDN1, NDRG1, GNAQ, C1QBP, DDAH2, ITM2B, MBP, HNRNPD, NEFL, CDC37, LY6H, ANK3, RAB10, HMOX2, ACADM, GPD1L, KPNB1, AP2A2, ACOT7, TSN, EHD3, PPM1H, MRS2, TBCD, CMC1, CIRBP, MYH10, DAG1, RHOB, GRIK4, PRDX6, PON2, PAFAH1B1, NUTF2, ATOX1, ALDOA, HK1, LHPP, UQCRC1, ANXA2, HSPA9, TBCB, WDR44, ARL8B, GSTM5, RACK1, NPTN, IMPA1, THY1, ACOT1, IDI1, NUMBL, SCN3B, EEF1G, RHOT1, MAT2B, GPX1, PDIA6, AIF1, SFXN1, PNPO, ANXA7, PRRT2, HDGF, ISOC2, CHP1, EIF1, PDE1A, TFG, SLC32A1, HNRNPK, PPP2R1A, CLIC4, HBB, MAP1B, AP1B1, PPT1, FARP1, APOA2, PFDN2, DENR, TLN2, DPP6, TNPO1, AP1M1, SYNC, SNRPD2, ATP5MG, PEA15, ROGDI, GSTO1, VGF, PSPC1, MAG, ARF5, SULT4A1, CRK, SCG2, ECH1, IDH3B, KCNA2, TTYH1, RELCH, CDC42, TPM1, ACTC1, COPS5, WIPF3, RTN3, DDAH1, DKK3, NME1, NTRK2, CNPY2, UBA1, CHMP6, PLPP3, NCEH1, ASPH, MYH9, IST1, PSIP1, DDB1, FLNC, DCTN1, STOM, CAP1, PRDX3, PSMD1, UFC1, C6orf58, WASF3, ETHE1, SLC44A2, NDRG2, PDIA3, STX1A, SNX2, HNRNPR, PDE2A, SNTA1, VAMP1, RTN4, ATP6V1F, STX7, ABI1, APEH, MYL6, AGL, NUDT3, EEF1B2, SCRN1, ATP6V1D, FAIM2, SLC12A7, MT-CYB, GNAI1, COPS4, CCT6A, STIP1, CALD1, MAP1A, DDX1, APLP1, LAMP2, PTGR2, KYAT3, RTRAF, FAHD1, CAND1, LGI1, CUL3, DNPH1, EHD1, BASP1, HNRNPF, IPO7, MT-CO2, CPNE5, BRK1, AQP4, GPHN, LMNA, NCAM1, NQO2, NEFM, UQCR11, OXR1, MAL2, PCDH1, AP3S1, MGST1, RDH14, HCK, GSTP1, FLOT2, MPC2, SYNPO, PFDN1, RAB14, HMGB1, NDRG4, S100A6, H1-0, TKFC, PRDX5, VAPB, FGF1, WDR7, FABP7, ARL15, MTDH, HBD, PSD3, ATP5ME, HYOU1, IDH3G, PEBP1, GAMT, ERO1A, ATP5PF, H2AX, GRIK5, TOMM34, VPS4A, TIMM9, PLEC, PLCD1, VPS29, ANXA11, PSMD2, RAB4A, CALR, FKBP4, FN3K, ARPC4, EXOG, TXNRD1, PTGR1, GRB2, RSU1, ATP6V0A1, LSM8, ARPC3, CRYAB, GPX4, RAB3A, MCAM, NOL3, VAT1, CKAP5, SVIP, VDAC2, TBCA, GMFB, LZIC, GFAP, HDDC2, RGS7, JMJD7, PAIP1, NPDC1, SNRPD1, SSBP1, PGK1, TMOD2, COX5B, ICAM5, PPME1, APOH, HADHB, AMPH
Column: jpd-11-jpd202465-s003.xlsx-IDENTIFIED_PROTEINS-Protein
Caption: quantification identified 1,634 proteins (see PR in the Assay column of Table 1 and **Supplementary Data 1**)  Supplementary Data 1Identified proteins  Click here for additional data file

Genes (1626): WDR47, DLG3, WDR44, BCAS1, EPB41L3, APOE, MYL12A, ATP2B2, NIPSNAP1, HLA-B, MTDH, HSPA4L, CACYBP, JMJD7, RIDA, CALU, NAPG, ATP6V1H, CAMK2A, RPS13, RPS23, MAP4, KRT9, LAMTOR1, RPS10, CAB39, ERH, ATP2B3, KPNA3, PFN2, PCCA, RTN4, SERPINA1, PRKAR2A, CRAT, SLC25A5, PHYHIP, HDGF, NCSTN, PDIA6, COXFA4, RAB2B, SNRPN, YWHAQ, IDH3A, WARS1, PURA, UBE2V2, EIF3K, PLIN3, FGB, ATP2A2, ACTN1, SLC2A1, SLC25A11, ABRACL, EEF2, UBE2N, STXBP1, LTA4H, GATM, IAH1, TPP1, ATP6V1E1, TUBB, HLA-DRA, NDRG4, VARS1, CNN3, TOMM34, APMAP, VAMP1, FLOT1, CISD1, TXN2, CMPK1, CHGA, BAG6, SYPL1, ABAT, LGI1, FAH, ATP5PD, RAB5B, RTN3, ACTR2, PDAP1, HSPH1, PHB2, TJP1, PHB1, BASP1, DNAJA3, CHL1, CNDP1, GATD3, BLVRB, ENDOD1, PPM1H, OGA, DKK3, ALDH1L1, TXNL1, PNKD, ACYP2, CCDC6, AARS1, SNTA1, GET3, NDUFA8, ABI2, RELCH, CDC50A, NPTN, TKFC, HAPLN2, IMPA1, ETHE1, CAPN1, XRCC6, PSMD3, PITPNA, NDUFS4, M6PR, LDHA, NUCB1, NDUFS1, ACO2, ESD, NDUFS7, PSME1, DNAJB4, ACSL6, NEFH, ACAD8, NRXN3, DLG2, SYP, CLIP2, SLC1A3, PAK3, DDT, PCDH1, YWHAE, MYLK, LYPLA1, AKR1C3, NAP1L1, SLC25A3, RTN1, A2M, GPD2, MARCKSL1, SLC25A1, ANP32A, POLR2M, ATP1A1, CARS1, PDE1A, CADM1, LETM1, RUVBL2, SFXN1, FASN, TMEM163, SYT1, SGTA, INPP1, MIX23, SAFB, MATR3, CAPN2, DNAJB11, HNRNPA2B1, TUBA1A, DUSP3, GDAP1L1, CCT8, OSBPL1A, GNA11, MAP1LC3A, CAND1, AP3D1, WASF1, SCAMP1, MAG, RPL6, CCT5, AP2A1, SEPTIN7, DBNL, CTBP1, GRHPR, NDUFS3, IDI1, ERP29, AP1B1, PRKACA, DHRS7, RPLP0, PDE2A, EPB41L2, CDV3, ARL3, ACADSB, RPH3A, IDH3G, PLP1, CALB2, CACNA2D1, ENPP6, INA, RAB5A, DNAJC5, DBN1, ACLY, VTA1, NPDC1, METAP2, MAT2B, RPN1, KRT1, VPS26A, LZTFL1, TUBA4A, THY1, CA1, EPN1, SLC8A2, MT-CYB, MAPRE2, BGN, GRIA2, CNTNAP2, CALD1, MRPL12, TFG, RNASET2, YKT6, CETN2, FN3K, DDX39B, B2M, WDR77, NIT1, BORCS7, GNAO1, RO60, LRRC59, ARF3, F3, SLC25A22, UQCRC2, NME2, GSTM5, NUDT3, NCAN, USP5, KIF2A, EHD1, SYNJ1, CPNE6, COX7A2, PAIP1, DYNC1H1, COX6C, ERO1A, C2CD2L, GDA, CRYZL1, SULT4A1, COX5A, GOT1, TBC1D24, PAFAH1B3, MYL6, STX7, SERPINA3, PTGES3, GDPD1, S100A6, VPS4A, PFDN5, RPL7, TPM4, PCBD1, OPALIN, SDHB, KIF5C, PIN1, MPI, GLOD4, UFC1, CUL5, SEPTIN4, BKGD, BDH1, HYOU1, MAOB, SYNPR, ETFDH, PTGR1, CACNG8, ASPA, ENOPH1, NDUFA5, NTRK2, CORO1C, ATP5MF, CD99L2, MSN, GNG3, NDUFS8, HEBP1, DCTN3, SLC4A4, NCS1, TMPO, RPS17, SRI, ALDOC, GABRB3, ENO1, RALB, RPL10A, PCLO, MAPT, CRK, TNPO1, RAC1, PTK2B, PRDX3, ROGDI, ATP5MG, UQCRB, AP1G1, UCHL1, RAB11B, LRG1, CTSD, COX6B1, EHD3, SRSF1, GABARAPL2, CYFIP2, SLC3A2, EPB41L1, ARHGAP1, GPM6A, HSD17B12, HSPA1B, CAMK4, GNAQ, CLIC1, SYN1, SEPTIN6, SCOC, MAOA, MACROD1, PCCB, GPR37L1, ACTR3B, DYNC1I1, IQSEC2, SH3GLB1, VGF, PYGM, SIRT2, HSPA4, MVP, CEND1, DCXR, HNRNPF, UBE2M, VAPB, TRAP1, PSAT1, ADAM11, CRYAB, DARS1, TPPP3, ATP5F1C, SLC9A1, PPP2R1A, PALM, COPS7A, AGT, OXCT1, CNTNAP1, ISOC2, FHIT, CLASP2, P4HB, WASF3, PHGDH, SUOX, GMPR, SUGT1, HSD17B10, RMDN3, PALM2AKAP2, HADH, CYRIB, GNB1, SUCLG1, SFPQ, SCAMP3, FHL1, KCTD12, AUH, FABP5, CA2, PRKCSH, YWHAG, HSPA9, MTPN, RHOB, PLCD1, TBCA, CTNNA2, S100B, NFU1, DPYSL4, GPI, PABPC1, HNMT, UBXN1, NDUFS2, ALDH6A1, UBQLN1, SNRNP70, GSK3B, BDH2, SERPINB1, PLEC, DYNC1I2, CRYM, RAB6B, LGALS3BP, MAP6, RPS4X, APEH, ALCAM, HSPA5, GPS1, LINGO1, OLA1, CISD2, SCCPDH, ACADVL, CS, AQP1, RPLP2, AFG3L2, CRKL, CADM2, CD9, NIT2, DPYSL5, TPM3, SYNGR2, PTGR2, HARS1, EIF4E, MANF, MTCH2, HSP90B1, PRPSAP2, ATOX1, FKBP4, ST13, NT5C, PSMA2, SLC1A2, DDX1, RTRAF, SAA1, GAMT, RBP1, PSMD1, SPR, GDI1, PRXL2A, ADD1, SLC6A1, ATP6V0A1, VAT1L, CPNE5, PSMD14, FABP3, ATIC, PSMD2, HDHD2, APPL1, ATP1A3, DGLUCY, CNDP2, UBA52, ACTR1B, HAGH, PPP3R1, GLUD1, NUDT5, MICOS13, PLLP, UBA1, FARSB, DHX57, FAU, APOA1, FARSA, CASKIN1, ME2, HINT3, HSD17B8, NACA, PRDX6, RHOT1, PACS1, CFL2, SNX2, TMT1A, EIF5A, HNRNPC, GCLC, NDUFAF3, KYAT3, GAP43, CDH2, FMNL2, NDUFS6, PSMA6, PPP3CA, NRXN1, EIF2S1, DDX6, ANK3, NHERF2, SLC7A5, AGL, EIF1, NDUFA12, TIMM13, RUVBL1, ARPP19, HYI, IST1, DLD, CST3, EEA1, BSDC1, PFDN6, VIM, DDB1, PPP1R1B, UGP2, COX7A1, SEPTIN2, CALB1, PACSIN1, CAB39L, CCT4, SV2A, HSPB1, RNPEP, NDUFA9, PGK1, TOM1L2, RAB2A, GLRX, MTCH1, PREPL, PFKP, MAL2, SEPTIN9, ME1, ATP5F1D, SERPING1, API5, GNAS, ACTN4, DCTN1, ITSN1, COX5B, PCSK1N, PPP3CB, ADPRS, PRKACB, STX1B, TPPP, SLC32A1, ATXN10, PIP4K2A, RAB4A, AKR1A1, GPD1, GLUL, WBP2, EDF1, NDUFA13, PRDX1, ATP5MK, ORM1, SLC2A14, ALDH4A1, HPCAL4, CYB5R3, CSPG5, STOM, DSTN, GPHN, PEA15, NRGN, ETFB, SCG3, DNAJC6, PGM2, DDAH1, TF, NPEPPS, PITPNB, MYH10, TUBB4B, ANXA1, CTTN, MT-ND5, S100A1, HSPA2, SEPTIN11, ACADM, MAP2K1, LYRM4, BCAP31, RPL30, PPP2R5E, MARCKS, PPM1E, PARK7, CRYL1, AHSA1, PGAM2, SRP9, GPX1, ANK2, RALA, MGST1, ASAH1, AKR1B1, COPS9, NUCLEOLIN, CHGB, MACROH2A1, PSMD10, CADM4, TMOD2, CD81, CD82, NDUFV2, KARS1, SPARCL1, PKIA, ADH5, ATP6V1B2, RPL22, NDUFA2, AIF1, REEP2, AHNAK, KBTBD11, CCDC124, RPS14, QPRT, NEFM, SNCA, WDR7, AMPH, ACBD7, ATP6V1F, STRAP, BCL2L13, RPN2, EEF1B2, DPY30, DPP10, DMXL2, H4C1, CDC37, RPL4, SH3BGRL3, CXADR, ATP1B2, BLVRA, NAPA, PSMA4, ALDH7A1, KLC1, FTH1, DNAJB2, RPS3A, SDHC, DHX9, ARL6IP5, GRPEL1, UBE2L3, ETFA, SYNGAP1, ALDH5A1, SPP1, CORO1A, C1QBP, S100A13, HINT2, PYGB, AP1M1, SFXN3, MIF, PREP, CD44, NPC2, RPS8, GPC1, FGF1, AHNAK2, ATP8A1, HNRNPD, STMN1, PSMA5, PRDX2, GDAP1, COTL1, ARL15, PPP2R2A, DYNLRB1, NDUFB3, TAGLN2, CAPZA1, KPNB1, DCPH1, FXN, CFL1, LY6H, UBE2O, BRK1, ARHGDIA, CANX, FH, TARS1, NLGN2, RTCB, AGAP3, ARPC4, COA6, FSCN1, CKAP5, NQO1, PDCD6, ARPC1A, ARPC3, HNRNPDL, TPM1, PSAP, NARS1, CAPZA2, PRKRA, NIPSNAP2, CTNNB1, WASHC2C, AHCYL2, BPNT1, PDHX, VSNL1, SERPINB6, HOPX, MTURN, ACOT7, IGSF21, PLPP3, FIS1, EEF1G, RPSA, ITGAV, CPLX2, APLP1, MIEN1, PEBP1, MGLL, ERMN, ALB, CYB5R2, RPL38, NUMBL, TLN1, SLC25A6, NDUFS5, AP2B1, H1-0, AKAP5, GSTM2, HNRNPR, PPM1A, DAG1, CRACDL, PPIA, EXOG, GC, OGDH, MGST3, NPM1, LLGL1, MT-ND2, CAMKV, TAF15, SCRN1, RPLP1, PSMB2, ACTC1, RPS3, DPYSL3, KCNAB2, COMT, MOG, HCK, IMMT, GNA13, PFN1, VPS29, PLD3, FGF12, STIP1, PDIA4, TCP1, MAP7D1, PPP1R7, PSMA3, SEPTIN8, LASP1, ITGB8, ADAM22, PLCXD3, MAP1S, CAP1, PGLS, RPL18A, PTPN11, SNCG, PTGES2, FBXL16, RPS28, PSMC3, RAB10, FABP7, MAT2A, ATP5PB, BCAM, CCT2, PPP2CA, ATG7, CAPG, VPS35, RPL13A, ANXA11, GSTM3, GYG1, CTNND2, GSTK1, PTPRS, NECAB2, WIPF3, G6PD, CYB5R1, PLSCR4, FARP1, NDUFV1, ATP1B3, SCARB2, C15orf40, EIF4A2, CNTN2, HSPE1, COPS8, S100A11, HADHA, CYC1, TXN, GSTO1, TUBB4A, USP14, FKBP2, MAP1LC3B, RPL15, CTSB, CDC42, NEDD8, DECR1, TFAM, LANCL1, PCYOX1L, CAPS, PDCD6IP, DLG4, STUM, MT-ND4, NCOA7, CLDND1, SND1, RHOG, CARHSP1, RPS2, RPS7, LRP1, NCEH1, ZNF207, KRT10, SNAP25, CP, PSIP1, SNRPE, CHP1, AMY1A, TPT1, APOOL, BAIAP2, GPX4, CDC42EP4, PDHA1, NME1, ATP6V0D1, SH3GLB2, RETREG2, LMNB2, SHISA4, PGAM1, EEF1A2, CPE, SLC12A5, RPS5, STOML2, IGSF1, PRDX4, PNPO, SLC25A4, NPTX1, NAXE, UQCR11, ME3, CADPS, APEX1, UQCC2, MPST, HSPA12A, FBXO2, SLC12A2, RPL13, IVD, LRRC57, PNP, TPRG1L, GGCT, PBXIP1, APRT, MT-ND6, TALDO1, NDUFB4, ELAVL4, RPL21, SEPTIN3, PKM, NUDT16, KRAS, LSM8, CUL4B, SBDS, NDUFA11, GOT2, SCG5, SSBP1, HEPACAM, PSD3, JPT1, AIP, RCN1, ENO2, PPP1CA, EIF6, HINT1, ARL8B, UQCRFS1, IGSF8, HPCAL1, SYN2, ATP6V1D, CYCS, BLMH, SLC25A12, CMTM5, PFDN2, CLDN11, OCIAD1, PPA2, GSTP1, TOLLIP, IPO5, VDAC3, DPP3, GFAP, DYNC1LI2, APOD, OCIAD2, SCP2, RAB31, MTHFD1, PPIB, PRPS1, RBMX, RPL27, PSMA7, UFM1, SNCB, DCTN2, CARNS1, APOA2, RAB18, TBCB, BSG, PSMC2, ADAM23, ASPH, SET, TNR, LHPP, HSPA8, PGP, LZIC, TWF2, SH3GL2, PRMT1, IPO7, OPA1, ALDH9A1, CAMK2B, HAPLN1, HNRNPK, EFHD1, TMEM109, SYNPO, PDCD5, SYN3, DIRAS2, CRMP1, CRIP2, RAB6D, COPS4, VCP, CKB, HADHB, ATP5PO, CSNK2A1, MAPRE3, PGM1, VAT1, CDH13, ACTR3, RAB5C, SYNGR1, MAP1A, DBI, LSAMP, GNPDA1, FAHD2A, DIP2B, ABI1, CAPZB, SCN3B, GNAZ, NCKAP1, NDUFB9, SLC6A17, RAB1B, MCAM, PHYHIPL, DLAT, ATP5PF, ITM2B, TOMM70, S100A9, TMEM70, ACSS3, RAD23B, GAPDH, HSD17B4, SPTAN1, DNM1L, EEF1D, NDUFAF4, RAD23A, ALAD, NUCKS1, CLIC4, BCAN, NAPEPLD, BSN, ATP6V1G2, EPN2, AQP4, PPT1, TXNRD1, DNPH1, H2AZ2, TOMM20, PTP4A1, FMN2, SMR3B, LAMP1, CNTN1, PADI2, KIAA0513, NCALD, CASK, CAST, DYNLL1, CLTB, NEGR1, WASL, CYFIP1, PPME1, PRMT5, ENSA, NAGK, NPTXR, TOMM22, STX12, HSP90AB1, DNAJA2, ARPC2, AKAP12, RPL12, RUFY3, CSTB, TTYH1, NDRG2, PAICS, GNAI2, NADK2, RAB7A, SH3BGRL2, RDX, NEFL, PCYOX1, CUL3, JAM3, MAPK10, PFKM, PRKAR2B, AP2M1, RPL35, ALDH1A1, GPM6B, CAP2, SCAMP5, ACP1, SERBP1, SLC30A1, NDUFB6, ECHS1, PCMT1, RHOA, TOM1, ATP5F1A, RPL23, NECAP1, RPS9, ILF3, KTN1, SAR1A, PFAS, PVALB, CD59, PSMA1, FXYD7, RPS16, EIF3L, ICAM5, RAB3A, GPR37, GNG7, NDUFB11, PTPA, SFXN5, DDAH2, COPS5, ALDH2, HBB, WDR1, RAP2B, ATP6AP1, TST, PGM2L1, ACAA1, MAPRE1, ATP1B1, PRRT2, ACO1, AGFG1, SUCLA2, MAPK3, CKM, HMGB1, CPLX1, EIF3C, ASRGL1, MPDU1, CYB5B, NSF, PSMB5, LAMTOR5, PDXP, MT-ATP6, SNRPD2, TBCD, RASAL1, CHCHD3, TLN2, LAP3, FTL, TPD52L2, VDAC2, ATP6V1A, MVD, LRRC47, NSFL1C, ACTR1A, PACSIN2, MAP2, EIF4H, RPS20, CNRIP1, ADIRF, GRB2, SPTBN2, FAHD1, RPL7A, JAM2, NQO2, STAM, PITHD1, ATP2B4, COPS2, SIRPA, MCCC2, ISOC1, SVIP, RDH14, MBLAC2, FLOT2, ABHD10, AIFM1, PAFAH1B2, MXRA7, TNC, NRCAM, L1CAM, TKT, HDDC2, PA2G4, PARVA, EPDR1, ADSS2, NDUFAB1, VCL, ARPC5L, MTAP, HRAS, FLNC, DPP6, NEO1, GJA1, RPL18, RAP1GDS1, C3, ACAN, CLTC, COX7A2L, KYAT1, APP, HBG2, UQCRC1, AHCY, RPS12, TMX4, TXNDC17, EPS15L1, OSBP, RAB27B, UQCR10, NAXD, ECH1, RPS18, SYNCRIP, GSS, SYNJ2BP, APOO, NAP1L4, AP2A2, AAK1, CLU, CHMP6, GLS, PGRMC1, ACAT2, UBE2K, PSPC1, NNT, SEPTIN5, ADAM10, HSDL2, ATL1, ELOB, HSPD1, SRP14, U2AF2, STX1A, TIMM8A, SCG2, FDPS, RPS25, HPX, HACD3, NUTF2, PRNP, SCRN2, KDSR, H3-4, RNH1, MAPK1, UQCRH, PCYT2, RPL8, PSMB3, SLC44A1, ATP1A2, CSNK2B, PCBP1, HPRT1, NT5DC3, ATP5F1B, NCAM1, DIABLO, PEPD, HIBADH, ABHD12, KHSRP, RAB21, OTUB1, TSN, EEF1A1, SELENBP1, NFASC, MYO5A, GPD1L, NOL3, XPNPEP1, EZR, BIN1, CUTA, NENF, UBE2D2, CPPED1, REEP5, EPHA4, CAT, SYNM, LGALSL, APOH, CHMP4B, YARS1, FAM162A, RACK1, SGIP1, DCTN4, ILF2, TUBB3, ZG16B, PIR, ACOT9, ALDOA, PSMF1, MAP2K4, SNRPD3, CYRIA, TIMM9, RAB8B, PLS3, RCN2, PCP4, OMG, COX4I1, FXYD6, SPTBN1, ANXA5, EIF3J, HSP90AA1, CCT7, RFTN2, OXR1, GM2A, MPC2, CADM3, SV2B, TUBA8, YWHAB, PDIA3, ATP6V1C1, PGD, GANAB, PIP, NDUFB10, GSTT2B, ATP6AP2, PCBP2, GATD1, PFDN1, HEBP2, SDHA, SNAP91, DLG1, CNPY2, PRKCG, ADD3, ATP2B1, SLC17A7, SH3GL3, CLIP1, UQCRQ, PGRMC2, RSU1, OPCML, PDYN, CLTA, CARMIL2, PTPRZ1, SKP1, LAMTOR3, KRT2, DCLK1, AK3, TAGLN, SORBS1, HK1, VAMP2, GSR, PRDX5, TSG101, ARRB1, PPA1, TMEM65, BAG3, RGS7, TUFM, LAMP2, ANXA6, PCDH7, MDH2, MDH1, ACOT1, VBP1, FLNA, MT-CO2, HBA1, CALM3, CDS2, GLO1, NHERF1, SRM, CAPNS1, AK1, NDUFA7, LANCL2, CAMK2G, ANXA2, PDXK, PAK1, NCAM2, GNB2, YWHAZ, CALR, CBR1, ACTN2, KCNA2, AGK, SLC1A4, AHCYL1, DNPEP, NIPSNAP3A, PDHB, CCT3, GNG2, CKMT1A, ATP5ME, SNRPD1, SELENOM, PFKL, GPRIN1, GSN, PAK2, GMFB, GDI2, SH3BGRL, FERMT2, UBA3, RPL11, TSC22D1, EIF4B, GNAI1, HPCA, CCT6A, GCSH, DENR, MYH9, HP, GNPDA2, FKBP3, PLCB1, SOD1, FGA, IDH1, SOD2, HTRA2, RAP1B, USP9X, RPS21, TRIM2, VCAN, RPS19, HDHD3, GRIA1, PTGDS, NIF3L1, BSCL2, GNG12, SLC44A2, PPP5C, LDHB, MOB1A, TTR, NEBL, ZC2HC1A, TPD52, RAB23, SYNGR3, PON2, PSMB4, NDUFA10, RAB3C, H2AX, DMTN, S100A8, AP3S1, DNM1, CRYZ, QDPR, GLIPR2, RAB14, IDH2, AKR7A2, AP2S1, RANBP1, PSMB1, TAGLN3, LGALS1, RAN, CIRBP, SORD, PAFAH1B1, H2BC14, IDH3B, ACAA2, PPP1R14A, ANXA7, ACAT1, PFDN4, FKBP1A, FGG, SGTB, NDUFB8, CD200, ALDH3A2, MBP, ACYP1, MYDGF, NAPB, GNG4, TMOD1, NCDN, HNRNPU, NECTIN1, HMOX2, ASS1, EPHX1, HBD, NUDC, LMNA, YWHAH, HDGFL3, ARF5, CLSTN1, TPI1, DPYSL2, CNP, NTM, FAIM2, NUDT21, MAP1B, EFHD2, SH3GL1, VDAC1, NDRG1, IRGQ, LSM3, ACY1, RABGGTA, TPP2, C4B, PLXNA4, CSRP1, DLST, ADD2
Column: jpd-11-jpd202465-s003.xlsx-IDENTIFIED_PROTEINS-Gene
Caption: quantification identified 1,634 proteins (see PR in the Assay column of Table 1 and **Supplementary Data 1**)  Supplementary Data 1Identified proteins  Click here for additional data file

Paper: PMC8461741
